Source: Rummagene, which extracts columns of genes from supplementary tables. Genes are given as human symbols even where the study used another organism, and not in the table's order.

Genes (8): F10, F7, F5, F8, F2, F9, F3, ATP5PF
Column: main.nxml--Formulations; main.nxml--Unnamed_0; mmc1.docx-0-Swelling_Index
Caption: model and the exponent n was found to be 0.45 < n < 0.89 (**Table 6**)  CHD release kinetics using different modelsF1F2F3F4F5F6F7F8F9F10

Paper: PMC6733786
